Paper: PMC13056148
Source: Rummagene, which extracts columns of genes from supplementary tables. Genes are given as human symbols even where the study used another organism, and not in the table's order.

Column: pnas.2532576123.sapp.pdf-3-Gene_name
Genes (10): IFIT1, CCL5, GAPDH, CXCL11, CXCL10, G3BP1, ISG15, IFIH1, RIGI, IRF5
